Gene lists read by software from the paper's tables and supplementary files (Rummagene). Names were converted to human gene symbols, whatever the organism studied; row order is not kept.

Genes (5): RPS17, RPS18, RPS23, RPS26, RPS28
Column: SC-015-D4SC03430A-s001.pdf-0-S10

Paper: PMC11459437
